Source: Rummagene, which extracts columns of genes from supplementary tables. Genes are given as human symbols even where the study used another organism, and not in the table's order.

Genes (37): SPIDR RBM25 ARPC2 KDM7A BSN ERGIC1 CAMKMT PPM1F PSMD8 MAML2 CPLX1 PABPC1 HM13 KRT79 HOMEZ COL11A2 RBMS1 CUX1 GPBP1L1 ZNF426 RSPH3 ARHGAP5 ARFIP2 ATP11A MLYCD ZC3H11A AGPAT4 PRKCE WDR46 TAP2 BCAR3 NCOR2 PEX10 CNIH2 MICAL2 MACC1 NFXL1
Column: pgen.1004402.s017.pdf-0-Gene; pgen.1004402.s018.pdf-22-Gene
Caption: Supplemental **Table S9**  Genes in dark olive green module associated with ASD.(PDF)  Click here for additional data file

Genes (41): LY86 DHX57 RPE PTPN14 CD38 RGS7BP HMGB2 LARP7 FRAS1 DENND2C HES1 HES4 TSPAN17 NISCH CAPZA1 SMAD1 INKA2 NEUROG1 DPH2 EIF2B3 FAM151B SPARC MGAT5 RIF1 ZFP62 RBPJ IGFBP5 ALDH4A1 MAN2B2 NAALADL2 HS3ST1 LGR6 MAGI1 GRIK3 PRDM6 COQ2 RAD54L MORN2 ST7L SCAP TNNC1
Column: pgen.1004402.s018.pdf-19-Gene; pgen.1004402.s016.pdf-0-Gene
Caption: **Text S1**  A file containing all supplementary figures and tables, with details on analytical approaches and including software allowing re-analysis of data.(PDF)  Click here for additional data file

Genes (40): MPZL3 FGF8 KBTBD4 MTCL3 DLG2 FADS1 GAB2 NELL2 PCSK5 PAX6 CLEC4C TYW1B CSNK2B TNFRSF10B MYC RHEB NDUFAF4 RRM2B GPR137 KRTAP5-11 TNRC18 FZD8 VEGFB TSPAN12 DDX11 GTF2H1 HPS5 BAD ZNF215 SORBS3 ZEB1 LHFPL3 CASTOR2 NDUFS3 LCA5 PPIL1 TMEM126B CRIP3 IGFBP3 DPYSL2
Column: pgen.1004402.s018.pdf-20-BAT4; pgen.1004402.s016.pdf-1-BAT4

Genes (39): FOXN3 EFS GLOD4 DGCR6 HMGN1 ZNF77 SLC25A29 TNPO2 PACS2 SNX6 LYL1 UQCRFS1 CCDC102B MRM3 CORO2B ABCC4 PNPLA5 ARHGEF7 KPNA2 SMOX KLHDC4 MTCL1 SLFN11 TMX3 RAB27B RTN2 SRP54 NF1 ZNF200 TIMP2 TUBGCP3 CSPG4 SGTA LZTR1 RECQL5 PSME1 RTF1 N4BP2L1 COPZ2
Column: pgen.1004402.s018.pdf-21-TRHDE; pgen.1004402.s016.pdf-2-TRHDE

Paper: PMC4038484
